Source: Rummagene, which extracts columns of genes from supplementary tables. Genes are given as human symbols even where the study used another organism, and not in the table's order.

Genes (15): JMJD1C SHBG ZBTB10 SLC22A10 ANO2 NR2F2 BAIAP2L1 TP53 SLCO1B1 CHD9 ZKSCAN5 GCKR PRMT6 ZNF789 FSHB
Column: v1.xml-Table_3-Gene

Paper: PMC13608154
